Source: Rummagene, which extracts columns of genes from supplementary tables. Genes are given as human symbols even where the study used another organism, and not in the table's order.

Genes (18): AQP4, CHDH, CHST9, CUX1, DHRS7C, EGFL7, LSAMP, MFAP4, NDUFS1, NPPA, NPPB, NRP1, SCGB1D2, SDSL, SGPP2, SMTNL2, TAGLN, TNNI1
Column: fcvm-10-1332287.nxml-Table_1-id

Paper: PMC10796662
